Paper: PMC6420790
Source: Rummagene, which extracts columns of genes from supplementary tables. Genes are given as human symbols even where the study used another organism, and not in the table's order.

Column: ganc-10-001.nxml--Genes
Caption: (Qiagen, Germantown, MD) and used as a template for complementary DNA (cDNA) synthesized using **1**  Primers pairs for the genes associated with activated stromaSPARCCOL1A2COL3A1POSTNCOL5A2COL1A1THBS2FN1COL10A1COL5A1MMP9
Genes (11): FN1, COL3A1, POSTN, COL5A2, THBS2, COL1A1, COL10A1, SPARC, COL5A1, COL1A2, MMP9
